Source: Rummagene, which extracts columns of genes from supplementary tables. Genes are given as human symbols even where the study used another organism, and not in the table's order.

Genes (30): ACE2 ALB CASP3 CCL2 CCL5 CCR5 CD40LG CRP CSF2 CXCL10 CXCL8 CXCL9 EGFR FGF2 GPT IFNA1 IFNB1 IFNG IL10 IL1B IL2 IL6 MAPK1 MBL2 PPARG SFTPD STAT1 TGFB1 TNF TP53
Column: 13020_2020_Article_346.nxml--Gene_symbol
Caption: A total of **2**  Top 30 genes related to COVID-19TNFIL6CXCL8CD40LGIL10IFNGCRPSTAT1MBL2TP53CCL2IL2CCL5IFNA1EGFRCXCL10TGFB1IL1BACE2CSF2PPARGCCR5CXCL9GPTMAPK1CASP3IFNB1ALBFGF2SFTPD

Paper: PMC7289712
